Paper: PMC8435799
Gene lists read by software from the paper's tables and supplementary files (Rummagene). Names were converted to human gene symbols, whatever the organism studied; row order is not kept.

Column: Data_Sheet_2.xlsx-Sheet1-Table_S2_related_to_Figure5_Interacting_proteins_of_CLK1_used_for_Figure_5A
Caption: and THRAP3 was the most abundant protein among them (∼43 times higher than control, **Supplementary Table 2**)  Click here for additional data file
Genes (242): FUBP3, TSLIG3A, HNRNPD, MATR3, APOE, RPL8, KHDRBS1, RPS5, HNRNPU, RPL27, SHROOM3, FAM120A, RCBTB1, SMARCE1, PRDX2, AHCY, EIF3G, RPS13, LARP1, SEC24B, RPS6, UPF1, EXOSC3, RRBP1, RTCB, HNRNPUL1, DAZAP1, HNRNPA2B1, TSLIG3B, CDC5L, THRAP3, RPL14, G3BP2, SLC25A11, PCBP1, SNRPD2, YBX3, HNRNPDL, EEF1D, CBLN1, PRDX1, RPS15A, HNRNPH3, NUFIP2, H1-10, LRRC10B, RPL22, NPM1, RPS7, FUS, RPL4, RPL31, ACTB, HNRNPAB, RPL18A, PKM, DHX15, PSMC5, BCLAF1, RPL12, DSG1, RPS2, PHB2, RTRAF, FN1, HNRNPM, ATXN2, RBM14, CLTA, DHX30, RPS3A, CAPRIN1, SLC25A6, STAU1, TFG, HNRNPK, MED15, HNRNPH2, HSPA8, TRIM21, CLTC, GAPDH, SRP14, TNRC6B, MED31, RPL34, TCOF1, SRRM2, SNRPF, RPLP2, AGO2, RACK1, RPL13, RPL18, PAICS, TNRC6C, YWHAE, RPSA, SYNCRIP, RPS16, DDX1, HSPA5, RPS25, LARP4B, ERH, RPS14, SNRPE, HSP90AA1, RPS8, IGF2BP1, EWSR1, TIA1, SNRPA, RPL35, TNRC6A, RPL11, CAD, RPL35A, ARID1A, ZC3HAV1, XRN2, TUFM, RPL29, RPL6, MOV10, DNAJC10, ILF3, MCRIP2, IGF2BP2, TRIM11, RPS24, RAN, DHX36, TAF15, NPM3, KHSRP, RPL36, CCT7, SNRPB2, DARS1, RPL24, PHB1, HNRNPH1, TARS2, EIF3E, ILF2, LDHA, PGAM5, HSPA4, SEC23A, DHX9, SERBP1, HSPA9, DSG4, G3BP1, SFPQ, LSM12, RPS18, RPL3, XRCC6, RPL27A, HNRNPF, EPRS1, CCT4, DDX21, TSFM, RPL23A, RPS28, JUP, RPL30, YBX1, DDX6, FASN, WDR5, HNRNPA0, PCMT1, LGALS3BP, PABPC4, SRRT, DCD, SRSF1, NONO, RPL23, SSB, KPRP, YTHDF2, SNRPD3, SMARCA4, BAG4, EEF2, ANKS1B, FLNA, SPTAN1, RPL15, ELAVL1, ATXN2L, VCP, ACTL6A, IGF2BP3, CASP7, H1-0, HSP90AB1, RPL28, TGM2, RPS3, SNRPC, RPS12, EMD, ATP5F1A, RPS11, H4C1, SMARCB1, DSP, RPL38, RPS15, RPS19, YWHAQ, FMR1, NUCLEOLIN, XRCC5, RPL7, NCOA3, RPL10A, SRSF7, HNRNPL, SEC24C, DPF2, HSPD1, PRPF19, VIM, RPS17, DDX17, RPS9, CCT5, RPA1, PABPN1, RPL7A, RPL17, DDX5, CLTB, HNRNPA3, SNRNP70
